Paper: PMC5989416
Source: Rummagene, which extracts columns of genes from supplementary tables. Genes are given as human symbols even where the study used another organism, and not in the table's order.

Column: 12859_2018_Article_2216.nxml--Gene_Symbol
Caption: for genome-wide breast cancer gene prioritization. We use 328 breast disease-related genes downloaded from SNP**4**  Ten well-known breast cancer genesBRCA1BRCA2TP53PTENCASP8FGFR2MAP3K1CHEK2ATMBRIP1
Genes (14): AR, BRCA2, CD82, CHEK2, CSAD, ELAC2, EPHB2, HIP1, KLF6, MAD1L1, MSR1, MXI1, PTEN, RNASEL

Column: 12859_2018_Article_2216.nxml--Gene
Caption: for genome-wide breast cancer gene prioritization. We use 328 breast disease-related genes downloaded from SNP**4**  Ten well-known breast cancer genesBRCA1BRCA2TP53PTENCASP8FGFR2MAP3K1CHEK2ATMBRIP1
Genes (20): AR, BRCA1, BRCA2, CD82, CHEK2, CSAD, ELAC2, EP300, EPHB2, HIP1, HNF1B, KLF6, MAD1L1, MSR1, MXI1, PTEN, RNASEL, STAT3, TP53, ZFHX3

Column: 12859_2018_Article_2216.nxml--Gene_symbol
Caption: for genome-wide breast cancer gene prioritization. We use 328 breast disease-related genes downloaded from SNP**4**  Ten well-known breast cancer genesBRCA1BRCA2TP53PTENCASP8FGFR2MAP3K1CHEK2ATMBRIP1
Genes (10): ATM, BRCA1, BRCA2, BRIP1, CASP8, CHEK2, FGFR2, MAP3K1, PTEN, TP53

Column: 12859_2018_2216_MOESM3_ESM.txt--A
Caption: Next, we use MGOGP for genome-wide breast cancer gene prioritization. We use **3**  Breast-Cancer-Gene. This is the known breast cancer-related genes downloaded from SNP4Disease. (TXT 2 kb)
Genes (263): ABRAXAS1, AGTR1, AHR, AKAP13, AKT1, AKT2, ALDH1A1, AMPH, ANKRD30A, ANXA1, APC, APOD, AR, AREG, ATM, ATR, AURKA, AXL, CA9, CALR, CASP3, CASP7, CASP8, CASP9, CAV1, CCNA2, CCND1, CCND2, CCND3, CCNE1, CCNG1, CD44, CDC25A, CDC27, CDC42, CDH1, CDH2, CDH3, CDK1, CDK2, CDK4, CDK7, CDKN1A, CDS1, CHEK1, CHEK2, CLCA2, CLDN7, CRIPTO, CSF1R, CSF2, CSF3, CSK, CST6, CTCF, CTSD, CTTN, CXCL12, CXCR4, CYP17A1, CYP19A1, CYP1A1, E2F1, E2F3, ECM1, EGF, EGFR, EMSY, EP300, EPCAM, EPOR, EREG, ESR1, ESR2, ETV4, EZH2, FASN, FGF1, FGF2, FGF4, FGF6, FGF8, FGFR1, FGFR2, FGFR4, FH, FHIT, FLT1, FLT4, FN1, FOXA1, FOXO1, FUT1, GADD45A, GATA3, GNL3, GNRH1, GNRH2, GPX1, GRN, GSN, GSTP1, HDAC1, HDAC4, HEATR6, HGF, HIF1A, HMMR, HPR, HRAS, IGF1, IGF1R, IGF2, IGF2R, IL2, IL6, ING1, IRS1, KDR, KIF15, KIT, KLK10, KRAS, KRT14, KRT18, KRT19, KRT20, KRT5, KRT7, KRT8, LASP1, MAD1L1, MAGED2, MAPK1, MAPK10, MAPK12, MAPK14, MAPK3, MAPK8, MAPK9, MCM2, MDM2, MET, MKI67, MLH1, MMP1, MMP11, MMP14, MMP2, MMP9, MRE11, MSH2, MSH6, MST1R, MTA1, MTOR, MUC1, MUCL1, MYC, NAT2, NCOA3, NCOA6, NET1, NF1, NHERF1, NME1, NOS2, NOTCH1, NQO1, NQO2, NR3C1, NRG1, NRP1, NTRK3, OCA2, PAK1, PARP1, PCNA, PDGFRB, PELP1, PGR, PIK3CA, PIK3CG, PIK3R1, PIP, PLAU, PLAUR, PLK1, PPM1D, PRKCA, PRL, PRLR, PSG2, PTEN, PTGS2, PTHLH, PTK2, PTK6, PTN, PTPA, PTPRC, RAC1, RAC3, RAD51, RAD51C, RAD54L, RAF1, RASSF1, RHO, RHOA, RHOC, RRAS2, S100A4, SERPINE1, SFN, SGK3, SKP2, SLC67A1, SMAD2, SMAD4, SNAI2, SNCG, SP1, SPP1, SRC, ST14, STAT1, STAT3, STK11, STMN1, STS, SULT1E1, TACC1, TEK, TERT, TFAP2C, TFF1, TGFA, TIMELESS, TIMP1, TIMP2, TIMP3, TNC, TNF, TNFSF10, TOP1, TOP2A, TOX3, TP53, TPD52L2, TRIM25, TSG101, TWIST1, TYMP, TYMS, VEGFA, VEGFC, VEGFD, WNT1, WNT5A, WWOX, XRCC2, XRCC3
